Paper: PMC9530954 (part 2 of 2)
Gene lists read by software from the paper's tables and supplementary files (Rummagene). Names were converted to human gene symbols, whatever the organism studied; row order is not kept.

Column: Table_6.XLSX-1-1-gene1
Caption: for single-gene and combination-gene in each subgroup; a total of 3,069 options were offered (**Supplementary File 7**)  ROC  Click here for additional data file
Genes (10): TRIM8, ANKRD40, RBM17, RPL18, MKNK2, AHNAK, TAF10, METRN, RPL35, PRELP

Column: Table_6.XLSX-1-2-gene1
Caption: for single-gene and combination-gene in each subgroup; a total of 3,069 options were offered (**Supplementary File 7**)  ROC  Click here for additional data file
Genes (9): RPL18, PRELP, RBM17, RPL35, AHNAK, TRIM8, TAF10, ANKRD40, METRN

Column: Table_6.XLSX-1-2-gene2
Caption: for single-gene and combination-gene in each subgroup; a total of 3,069 options were offered (**Supplementary File 7**)  ROC  Click here for additional data file
Genes (9): TRIM8, MKNK2, AHNAK, TAF10, ANKRD40, METRN, RPL18, RBM17, RPL35

Column: Table_6.XLSX-1-3-gene1
Caption: for single-gene and combination-gene in each subgroup; a total of 3,069 options were offered (**Supplementary File 7**)  ROC  Click here for additional data file
Genes (8): TRIM8, RPL18, PRELP, METRN, ANKRD40, AHNAK, RBM17, TAF10

Column: Table_6.XLSX-1-3-gene2
Caption: for single-gene and combination-gene in each subgroup; a total of 3,069 options were offered (**Supplementary File 7**)  ROC  Click here for additional data file
Genes (8): METRN, AHNAK, TRIM8, RPL18, RBM17, ANKRD40, TAF10, RPL35

Column: Table_6.XLSX-1-3-gene3
Caption: for single-gene and combination-gene in each subgroup; a total of 3,069 options were offered (**Supplementary File 7**)  ROC  Click here for additional data file
Genes (8): RPL35, METRN, AHNAK, ANKRD40, TAF10, TRIM8, MKNK2, RPL18

Column: Table_6.XLSX-1-4-gene1
Caption: for single-gene and combination-gene in each subgroup; a total of 3,069 options were offered (**Supplementary File 7**)  ROC  Click here for additional data file
Genes (7): ANKRD40, RPL18, METRN, TAF10, AHNAK, RBM17, PRELP

Column: Table_6.XLSX-1-4-gene2
Caption: for single-gene and combination-gene in each subgroup; a total of 3,069 options were offered (**Supplementary File 7**)  ROC  Click here for additional data file
Genes (7): RPL18, TAF10, METRN, AHNAK, ANKRD40, RBM17, TRIM8

Column: Table_6.XLSX-1-4-gene3
Caption: for single-gene and combination-gene in each subgroup; a total of 3,069 options were offered (**Supplementary File 7**)  ROC  Click here for additional data file
Genes (7): ANKRD40, AHNAK, TRIM8, TAF10, METRN, RPL18, RPL35

Column: Table_6.XLSX-1-4-gene4
Caption: for single-gene and combination-gene in each subgroup; a total of 3,069 options were offered (**Supplementary File 7**)  ROC  Click here for additional data file
Genes (7): METRN, RPL18, TAF10, ANKRD40, RPL35, TRIM8, MKNK2

Column: Table_6.XLSX-1-5-gene1
Caption: for single-gene and combination-gene in each subgroup; a total of 3,069 options were offered (**Supplementary File 7**)  ROC  Click here for additional data file
Genes (6): RBM17, TAF10, METRN, PRELP, ANKRD40, AHNAK

Column: Table_6.XLSX-1-5-gene2
Caption: for single-gene and combination-gene in each subgroup; a total of 3,069 options were offered (**Supplementary File 7**)  ROC  Click here for additional data file
Genes (6): METRN, AHNAK, TAF10, RPL18, ANKRD40, RBM17

Column: Table_6.XLSX-1-5-gene3
Caption: for single-gene and combination-gene in each subgroup; a total of 3,069 options were offered (**Supplementary File 7**)  ROC  Click here for additional data file
Genes (6): TRIM8, TAF10, ANKRD40, RPL18, AHNAK, METRN

Column: Table_6.XLSX-1-5-gene4
Caption: for single-gene and combination-gene in each subgroup; a total of 3,069 options were offered (**Supplementary File 7**)  ROC  Click here for additional data file
Genes (6): RPL35, ANKRD40, METRN, RPL18, TRIM8, TAF10

Column: Table_6.XLSX-1-5-gene5
Caption: for single-gene and combination-gene in each subgroup; a total of 3,069 options were offered (**Supplementary File 7**)  ROC  Click here for additional data file
Genes (6): RPL35, TRIM8, METRN, MKNK2, RPL18, ANKRD40

Column: Table_6.XLSX-1-6-gene1
Caption: for single-gene and combination-gene in each subgroup; a total of 3,069 options were offered (**Supplementary File 7**)  ROC  Click here for additional data file
Genes (5): PRELP, AHNAK, ANKRD40, RBM17, TAF10

Column: Table_6.XLSX-1-6-gene2
Caption: for single-gene and combination-gene in each subgroup; a total of 3,069 options were offered (**Supplementary File 7**)  ROC  Click here for additional data file
Genes (5): RBM17, METRN, TAF10, ANKRD40, AHNAK

Column: Table_6.XLSX-1-6-gene3
Caption: for single-gene and combination-gene in each subgroup; a total of 3,069 options were offered (**Supplementary File 7**)  ROC  Click here for additional data file
Genes (5): METRN, TAF10, ANKRD40, RPL18, AHNAK

Column: Table_6.XLSX-1-6-gene4
Caption: for single-gene and combination-gene in each subgroup; a total of 3,069 options were offered (**Supplementary File 7**)  ROC  Click here for additional data file
Genes (5): RPL18, ANKRD40, METRN, TRIM8, TAF10

Column: Table_6.XLSX-1-6-gene5
Caption: for single-gene and combination-gene in each subgroup; a total of 3,069 options were offered (**Supplementary File 7**)  ROC  Click here for additional data file
Genes (5): TRIM8, RPL35, ANKRD40, METRN, RPL18

Column: Table_6.XLSX-1-6-gene6
Caption: for single-gene and combination-gene in each subgroup; a total of 3,069 options were offered (**Supplementary File 7**)  ROC  Click here for additional data file
Genes (5): TRIM8, MKNK2, METRN, RPL35, RPL18

Column: Table_6.XLSX-2-1-gene1
Caption: for single-gene and combination-gene in each subgroup; a total of 3,069 options were offered (**Supplementary File 7**)  ROC  Click here for additional data file
Genes (10): SLC6A15, HINT1, MAPK9, RAB6B, SYN2, FGF12, ATP6V1C1, ATP6V0B, ARPC5L, VPS35

Column: Table_6.XLSX-2-2-gene1
Caption: for single-gene and combination-gene in each subgroup; a total of 3,069 options were offered (**Supplementary File 7**)  ROC  Click here for additional data file
Genes (9): MAPK9, ATP6V1C1, FGF12, HINT1, VPS35, SLC6A15, ATP6V0B, SYN2, RAB6B

Column: Table_6.XLSX-2-2-gene2
Caption: for single-gene and combination-gene in each subgroup; a total of 3,069 options were offered (**Supplementary File 7**)  ROC  Click here for additional data file
Genes (9): ATP6V0B, ARPC5L, VPS35, ATP6V1C1, SLC6A15, RAB6B, FGF12, MAPK9, SYN2

Column: Table_6.XLSX-2-3-gene1
Caption: for single-gene and combination-gene in each subgroup; a total of 3,069 options were offered (**Supplementary File 7**)  ROC  Click here for additional data file
Genes (8): ATP6V0B, FGF12, MAPK9, VPS35, ATP6V1C1, SYN2, HINT1, SLC6A15

Column: Table_6.XLSX-2-3-gene2
Caption: for single-gene and combination-gene in each subgroup; a total of 3,069 options were offered (**Supplementary File 7**)  ROC  Click here for additional data file
Genes (8): MAPK9, SLC6A15, VPS35, RAB6B, ATP6V0B, FGF12, SYN2, ATP6V1C1

Column: Table_6.XLSX-2-3-gene3
Caption: for single-gene and combination-gene in each subgroup; a total of 3,069 options were offered (**Supplementary File 7**)  ROC  Click here for additional data file
Genes (8): ARPC5L, MAPK9, SYN2, RAB6B, ATP6V1C1, ATP6V0B, SLC6A15, VPS35

Column: Table_6.XLSX-2-4-gene1
Caption: for single-gene and combination-gene in each subgroup; a total of 3,069 options were offered (**Supplementary File 7**)  ROC  Click here for additional data file
Genes (7): ATP6V0B, SLC6A15, SYN2, MAPK9, FGF12, HINT1, VPS35

Column: Table_6.XLSX-2-4-gene2
Caption: for single-gene and combination-gene in each subgroup; a total of 3,069 options were offered (**Supplementary File 7**)  ROC  Click here for additional data file
Genes (7): MAPK9, VPS35, FGF12, SLC6A15, ATP6V1C1, ATP6V0B, SYN2

Column: Table_6.XLSX-2-4-gene3
Caption: for single-gene and combination-gene in each subgroup; a total of 3,069 options were offered (**Supplementary File 7**)  ROC  Click here for additional data file
Genes (7): ATP6V0B, MAPK9, VPS35, SLC6A15, RAB6B, ATP6V1C1, SYN2

Column: Table_6.XLSX-2-4-gene4
Caption: for single-gene and combination-gene in each subgroup; a total of 3,069 options were offered (**Supplementary File 7**)  ROC  Click here for additional data file
Genes (7): SYN2, SLC6A15, RAB6B, VPS35, ATP6V0B, ATP6V1C1, ARPC5L

Column: Table_6.XLSX-2-5-gene1
Caption: for single-gene and combination-gene in each subgroup; a total of 3,069 options were offered (**Supplementary File 7**)  ROC  Click here for additional data file
Genes (6): SLC6A15, ATP6V0B, VPS35, FGF12, HINT1, MAPK9

Column: Table_6.XLSX-2-5-gene2
Caption: for single-gene and combination-gene in each subgroup; a total of 3,069 options were offered (**Supplementary File 7**)  ROC  Click here for additional data file
Genes (6): ATP6V0B, MAPK9, SYN2, SLC6A15, VPS35, FGF12

Column: Table_6.XLSX-2-5-gene3
Caption: for single-gene and combination-gene in each subgroup; a total of 3,069 options were offered (**Supplementary File 7**)  ROC  Click here for additional data file
Genes (6): MAPK9, VPS35, SYN2, ATP6V1C1, ATP6V0B, SLC6A15

Column: Table_6.XLSX-2-5-gene4
Caption: for single-gene and combination-gene in each subgroup; a total of 3,069 options were offered (**Supplementary File 7**)  ROC  Click here for additional data file
Genes (6): RAB6B, ATP6V0B, SYN2, SLC6A15, ATP6V1C1, VPS35

Column: Table_6.XLSX-2-5-gene5
Caption: for single-gene and combination-gene in each subgroup; a total of 3,069 options were offered (**Supplementary File 7**)  ROC  Click here for additional data file
Genes (6): ARPC5L, RAB6B, VPS35, ATP6V1C1, SLC6A15, SYN2

Column: Table_6.XLSX-2-6-gene1
Caption: for single-gene and combination-gene in each subgroup; a total of 3,069 options were offered (**Supplementary File 7**)  ROC  Click here for additional data file
Genes (5): FGF12, ATP6V0B, SLC6A15, MAPK9, HINT1

Column: Table_6.XLSX-2-6-gene2
Caption: for single-gene and combination-gene in each subgroup; a total of 3,069 options were offered (**Supplementary File 7**)  ROC  Click here for additional data file
Genes (5): VPS35, SLC6A15, ATP6V0B, MAPK9, FGF12

Column: Table_6.XLSX-2-6-gene3
Caption: for single-gene and combination-gene in each subgroup; a total of 3,069 options were offered (**Supplementary File 7**)  ROC  Click here for additional data file
Genes (5): ATP6V0B, SYN2, SLC6A15, VPS35, MAPK9

Column: Table_6.XLSX-2-6-gene4
Caption: for single-gene and combination-gene in each subgroup; a total of 3,069 options were offered (**Supplementary File 7**)  ROC  Click here for additional data file
Genes (5): SYN2, ATP6V0B, ATP6V1C1, SLC6A15, VPS35

Column: Table_6.XLSX-2-6-gene5
Caption: for single-gene and combination-gene in each subgroup; a total of 3,069 options were offered (**Supplementary File 7**)  ROC  Click here for additional data file
Genes (5): SLC6A15, VPS35, RAB6B, SYN2, ATP6V1C1

Column: Table_6.XLSX-2-6-gene6
Caption: for single-gene and combination-gene in each subgroup; a total of 3,069 options were offered (**Supplementary File 7**)  ROC  Click here for additional data file
Genes (5): SYN2, RAB6B, ATP6V1C1, ARPC5L, VPS35

Column: Table_6.XLSX-3-1-gene1
Caption: for single-gene and combination-gene in each subgroup; a total of 3,069 options were offered (**Supplementary File 7**)  ROC  Click here for additional data file
Genes (10): PAWR, KRCC1, S100PBP, MYLIP, SPOCK3, CPM, BRD7, SALL1, GAB1, PHF10

Column: Table_6.XLSX-3-2-gene1
Caption: for single-gene and combination-gene in each subgroup; a total of 3,069 options were offered (**Supplementary File 7**)  ROC  Click here for additional data file
Genes (9): SALL1, CPM, S100PBP, KRCC1, SPOCK3, PHF10, MYLIP, PAWR, GAB1

Column: Table_6.XLSX-3-2-gene2
Caption: for single-gene and combination-gene in each subgroup; a total of 3,069 options were offered (**Supplementary File 7**)  ROC  Click here for additional data file
Genes (9): CPM, BRD7, SALL1, PHF10, S100PBP, SPOCK3, MYLIP, PAWR, KRCC1

Column: Table_6.XLSX-3-3-gene1
Caption: for single-gene and combination-gene in each subgroup; a total of 3,069 options were offered (**Supplementary File 7**)  ROC  Click here for additional data file
Genes (8): SALL1, CPM, S100PBP, KRCC1, PAWR, SPOCK3, GAB1, PHF10

Column: Table_6.XLSX-3-3-gene2
Caption: for single-gene and combination-gene in each subgroup; a total of 3,069 options were offered (**Supplementary File 7**)  ROC  Click here for additional data file
Genes (8): KRCC1, SPOCK3, PHF10, PAWR, MYLIP, S100PBP, CPM, SALL1

Column: Table_6.XLSX-3-3-gene3
Caption: for single-gene and combination-gene in each subgroup; a total of 3,069 options were offered (**Supplementary File 7**)  ROC  Click here for additional data file
Genes (8): SPOCK3, KRCC1, S100PBP, MYLIP, PHF10, BRD7, PAWR, CPM

Column: Table_6.XLSX-3-4-gene1
Caption: for single-gene and combination-gene in each subgroup; a total of 3,069 options were offered (**Supplementary File 7**)  ROC  Click here for additional data file
Genes (7): PHF10, KRCC1, SPOCK3, SALL1, GAB1, S100PBP, PAWR

Column: Table_6.XLSX-3-4-gene2
Caption: for single-gene and combination-gene in each subgroup; a total of 3,069 options were offered (**Supplementary File 7**)  ROC  Click here for additional data file
Genes (7): SPOCK3, KRCC1, SALL1, PHF10, S100PBP, PAWR, CPM

Column: Table_6.XLSX-3-4-gene3
Caption: for single-gene and combination-gene in each subgroup; a total of 3,069 options were offered (**Supplementary File 7**)  ROC  Click here for additional data file
Genes (7): PHF10, MYLIP, KRCC1, PAWR, SPOCK3, S100PBP, CPM

Column: Table_6.XLSX-3-4-gene4
Caption: for single-gene and combination-gene in each subgroup; a total of 3,069 options were offered (**Supplementary File 7**)  ROC  Click here for additional data file
Genes (7): MYLIP, S100PBP, CPM, KRCC1, SPOCK3, BRD7, PAWR

Column: Table_6.XLSX-3-5-gene1
Caption: for single-gene and combination-gene in each subgroup; a total of 3,069 options were offered (**Supplementary File 7**)  ROC  Click here for additional data file
Genes (6): S100PBP, GAB1, SPOCK3, PHF10, SALL1, KRCC1

Column: Table_6.XLSX-3-5-gene2
Caption: for single-gene and combination-gene in each subgroup; a total of 3,069 options were offered (**Supplementary File 7**)  ROC  Click here for additional data file
Genes (6): S100PBP, SPOCK3, PAWR, KRCC1, SALL1, PHF10

Column: Table_6.XLSX-3-5-gene3
Caption: for single-gene and combination-gene in each subgroup; a total of 3,069 options were offered (**Supplementary File 7**)  ROC  Click here for additional data file
Genes (6): CPM, SPOCK3, PHF10, KRCC1, PAWR, S100PBP

Column: Table_6.XLSX-3-5-gene4
Caption: for single-gene and combination-gene in each subgroup; a total of 3,069 options were offered (**Supplementary File 7**)  ROC  Click here for additional data file
Genes (6): CPM, MYLIP, PAWR, KRCC1, SPOCK3, S100PBP

Column: Table_6.XLSX-3-5-gene5
Caption: for single-gene and combination-gene in each subgroup; a total of 3,069 options were offered (**Supplementary File 7**)  ROC  Click here for additional data file
Genes (6): PAWR, CPM, BRD7, KRCC1, MYLIP, S100PBP

Column: Table_6.XLSX-3-6-gene1
Caption: for single-gene and combination-gene in each subgroup; a total of 3,069 options were offered (**Supplementary File 7**)  ROC  Click here for additional data file
Genes (5): SPOCK3, GAB1, SALL1, PHF10, KRCC1

Column: Table_6.XLSX-3-6-gene2
Caption: for single-gene and combination-gene in each subgroup; a total of 3,069 options were offered (**Supplementary File 7**)  ROC  Click here for additional data file
Genes (5): KRCC1, S100PBP, SALL1, SPOCK3, PHF10

Column: Table_6.XLSX-3-6-gene3
Caption: for single-gene and combination-gene in each subgroup; a total of 3,069 options were offered (**Supplementary File 7**)  ROC  Click here for additional data file
Genes (5): KRCC1, SPOCK3, S100PBP, PAWR, PHF10

Column: Table_6.XLSX-3-6-gene4
Caption: for single-gene and combination-gene in each subgroup; a total of 3,069 options were offered (**Supplementary File 7**)  ROC  Click here for additional data file
Genes (5): SPOCK3, KRCC1, PAWR, S100PBP, CPM

Column: Table_6.XLSX-3-6-gene5
Caption: for single-gene and combination-gene in each subgroup; a total of 3,069 options were offered (**Supplementary File 7**)  ROC  Click here for additional data file
Genes (5): CPM, MYLIP, PAWR, KRCC1, S100PBP

Column: Table_6.XLSX-3-6-gene6
Caption: for single-gene and combination-gene in each subgroup; a total of 3,069 options were offered (**Supplementary File 7**)  ROC  Click here for additional data file
Genes (5): BRD7, MYLIP, CPM, PAWR, S100PBP

Column: fneur-13-901179.nxml--Unnamed_1
Caption: AD subgroups. We noted gene function through uniport (https://www.uniprot.org/), GeneCards (https://www.genecards.org/), and published literature (**Table 1**)  Functional annotation of hub genesPRELPRBM17AHNAKTAF10ANKRD40METRNRPL18TRIM8RPL35MKNK2HINT1FGF12MAPK9ATP6V0BSLC6A15VPS35SYN2ATP6V1C1RAB6BARPC5LGAB1SALL1PHF10SPOCK3KRCC1PAWRS100PBPCPMMYLIPBRD7
Genes (30): METRN, KRCC1, PHF10, AHNAK, SYN2, FGF12, ANKRD40, TAF10, MKNK2, VPS35, GAB1, PRELP, ATP6V0B, S100PBP, SALL1, TRIM8, RPL18, RAB6B, RPL35, HINT1, PAWR, BRD7, SLC6A15, MAPK9, ARPC5L, ATP6V1C1, RBM17, MYLIP, CPM, SPOCK3
